Paper: PMC7299226
Gene lists read by software from the paper's tables and supplementary files (Rummagene). Names were converted to human gene symbols, whatever the organism studied; row order is not kept.

Column: hcg-13-e002806-s002.xlsx-5_Signif-altered_at_48hr-glycosphingolipid_metabolic_process_GO_0006687
Genes (13): B4GALNT1, B4GALT6, CLN6, CTSA, GM2A, HEXA, KIT, PSAP, ST6GALNAC3, ST6GALNAC5, ST8SIA2, ST8SIA4, STS

Column: hcg-13-e002806-s002.xlsx-5_Signif-altered_at_48hr-regulation_of_lipid_metabolic_process_GO_0019216
Genes (46): ABCB4, ADIPOR1, ALAS1, ANKRD1, CCDC3, CCN1, CPT1A, CREB1, CREBBP, EGR1, EIF6, FADS1, FGFR3, FLT1, GLIPR1, HDAC3, IDH1, IDI1, IGFBP7, INSIG1, INSIG2, IRS4, KIT, LAMTOR1, LYN, ME1, MED1, MID1IP1, NR1D2, PIK3R2, PNPLA2, PSAP, RBL1, RGL1, RORA, RUBCN, SMARCD3, SNAI1, SNCA, SOD1, SREBF2, TGFB1, TXNRD1, VAV3, XBP1, ZP3

Column: hcg-13-e002806-s002.xlsx-5_Signif-altered_at_48hr-phospholipid_metabolic_process_GO_0006644
Genes (51): ABHD12, ABHD4, AJUBA, CDIPT, CDS2, DGKA, DOLPP1, ENPP2, ERBB2, ETNK2, FADS1, FGF9, FGFR3, FYN, GDPD1, GPX4, HGF, IDI1, INPP1, INPP4B, INPP5A, IP6K1, ISYNA1, KIT, LPCAT2, MET, MTM1, MTMR12, NRG4, PCYT1A, PEMT, PGAP1, PI4K2A, PIGG, PIK3AP1, PIK3C3, PIK3R2, PIP4P2, PLA2G4C, PLA2G7, PLBD1, PLD1, PLD2, PLPP2, PLPPR2, RAB14, SERINC1, SLC44A5, SNCA, SOCS2, SPHK2

Column: hcg-13-e002806-s002.xlsx-5_Signif-altered_at_48hr-cellular_lipid_metabolic_process_GO_0044255
Genes (110): ABHD12, ABHD4, ACAA2, ACSF2, ACSL6, ACSM3, ADIPOR1, AGRN, AJUBA, ALDH1A2, ALDH1A3, ALG1, ALG3, B4GALNT1, B4GALT6, CDIPT, CDS2, CERT1, CLN6, CPT1A, CPT1C, CRABP1, CRABP2, CROT, CTSA, CYP1B1, CYP26A1, DGKA, DOLPP1, ENPP2, ERBB2, ERG28, ETNK2, FADS1, FADS2, FGF9, FGFR3, FYN, GDPD1, GM2A, GPC3, GPX1, GPX4, HACD3, HACD4, HEXA, HGF, IDI1, INPP1, INPP4B, INPP5A, INSIG1, INSIG2, IP6K1, ISYNA1, KIT, LPCAT2, LRP2, LRP8, MAPK3, MET, MGST2, MSMO1, MTM1, MTMR12, NRG4, PCYT1A, PEMT, PER2, PGAP1, PI4K2A, PIGG, PIK3AP1, PIK3C3, PIK3R2, PIP4P2, PLA2G4C, PLA2G7, PLBD1, PLCE1, PLD1, PLD2, PLPP2, PLPPR2, PNPLA2, PRKAB1, PSAP, PTGR2, RAB14, RBP4, RPE65, SCARB2, SDC1, SDC4, SERINC1, SGPL1, SLC27A2, SLC44A5, SNCA, SOAT1, SOCS2, SPHK2, ST6GALNAC3, ST6GALNAC4, ST6GALNAC5, ST8SIA2, ST8SIA4, STS, TBXAS1, XBP1

Column: hcg-13-e002806-s002.xlsx-5_Signif-altered_at_48hr-lipid_metabolic_process_GO_0006629
Genes (131): ABCA2, ABCB4, ABHD12, ABHD4, ACAA2, ACSF2, ACSL6, ACSM3, ADIPOR1, AGRN, AJUBA, ALDH1A2, ALDH1A3, ALG1, ALG3, ATP8B1, B4GALNT1, B4GALT6, CDIPT, CDS2, CERT1, CLN6, CPT1A, CPT1C, CRABP1, CRABP2, CROT, CTSA, CYP1B1, CYP26A1, DGKA, DHRS2, DOLPP1, ENPP2, ERBB2, ERG28, ETNK2, FADS1, FADS2, FGF9, FGFR3, FYN, G6PD, GDPD1, GM2A, GPC3, GPX1, GPX4, HACD3, HACD4, HEXA, HGF, HMGCLL1, HSD17B6, IDI1, INPP1, INPP4B, INPP5A, INSIG1, INSIG2, IP6K1, ISYNA1, KIT, LPCAT2, LRP2, LRP8, MAPK3, MED1, MET, MGST2, MID1IP1, MSMO1, MTM1, MTMR12, NAAA, NR5A2, NRG4, OSBPL1A, OSBPL2, PCYT1A, PEMT, PER2, PGAP1, PI4K2A, PIGG, PIK3AP1, PIK3C3, PIK3R2, PIP4P2, PITPNA, PLA2G4C, PLA2G7, PLAGL2, PLBD1, PLBD2, PLCE1, PLD1, PLD2, PLPP2, PLPPR2, PNPLA2, PRKAB1, PSAP, PTGR2, RAB14, RBP4, RPE65, SCARB2, SDC1, SDC4, SERINC1, SGPL1, SLC27A2, SLC44A5, SNCA, SOAT1, SOCS2, SPHK2, SRD5A2, SREBF2, ST6GALNAC3, ST6GALNAC4, ST6GALNAC5, ST8SIA2, ST8SIA4, STS, TBXAS1, TPP1, TPRA1, WNT10B, XBP1

Column: hcg-13-e002806-s002.xlsx-5_Signif-altered_at_48hr-response_to_lipid_GO_0033993
Genes (84): ABCA2, ABCB4, ADCY1, AHR, ALDH1A2, ALPL, ANKRD1, ARID1A, ASS1, ATP1A3, CA2, CALCOCO1, CBL, CLDN1, CPT1A, CREB1, CTSH, CYP26A1, DDIT4, DDX5, EDNRB, EPHA3, ESRRB, FADS1, GJA1, GNG12, IDH1, IGFBP7, IL12RB2, INSIG1, INSIG2, LOX, LRP8, LYN, MAPK1, MAPK3, MDM2, MED1, MEF2C, MGST2, MIMS2, MYB, MYC, NEDD4, NEFL, NKX2-2, NQO1, NR1D2, NR5A2, OTUD5, PAF1, PAQR5, PHB1, POSTN, POU4F1, PPP1R9B, PRDX3, PTN, RBBP8, RBP4, ROCK2, RORA, RXRG, SAFB, SDC1, SELENOS, SLIT2, SLIT3, SNCA, SOCS2, SPARC, SRD5A2, STC2, TBXAS1, TFPI, TGFB1, TGFB2, TGFB3, TNFRSF10B, UCP2, URI1, WNT10B, XBP1, ZFP36

Column: hcg-13-e002806-s002.xlsx-6_Signif-altered_at_96_hr-regulation_of_lipid_metabolic_process_GO_0019216
Genes (74): ABCB4, ABCD2, ACADM, ADIPOR1, AMBRA1, ANKRD1, ANXA1, APOC1, APOD, ARV1, BBS4, CCDC3, CCN1, CD81, CDK4, CREBBP, CRTC3, DDX20, DHCR7, EDF1, EEF1A2, EGR1, EIF6, FADS1, FGFR3, FHL2, FLT1, GLIPR1, GOLM1, HDAC3, HMGCR, HMGCS1, IGFBP7, INSIG1, IRS4, KIT, LAMTOR1, LDLRAP1, LSR, LYN, ME1, MED1, MID1IP1, MTMR2, MVK, NFKB1, PANK2, PDPR, PIK3CG, PLPP1, PNPLA2, POR, PRKAG2, PRKCD, PSAP, RB1, RBL1, REST, RGL1, RUBCN, SF1, SMARCD3, SNAI1, SNCA, SOD1, SQLE, SREBF2, STARD4, SULT2A1, TGFB1, TNFRSF21, TRIB3, VAV3, XBP1

Column: hcg-13-e002806-s002.xlsx-6_Signif-altered_at_96_hr-phospholipid_metabolic_process_GO_0006644
Genes (72): ABHD12, ABHD4, AGPAT5, ALDH5A1, ATM, BPNT1, CDIPT, CDS2, DGKA, DOLPP1, EGF, ENPP2, ERBB2, ETNK2, FADS1, FGF9, FGFR1, FGFR3, FIG4, GAB1, GDPD1, GPAA1, GPX4, HEXB, HGF, HMGCS1, INPP1, INPP4B, INPP5A, IP6K1, ISYNA1, KIT, KITLG, LIPH, LPCAT3, LPL, MBOAT2, MFSD2A, MTM1, MTMR2, MVK, NRG4, PCTP, PCYT1A, PEMT, PGAP1, PGAP2, PI4K2A, PIGA, PIGF, PIGG, PIK3AP1, PIK3CG, PIP4P2, PISD, PITPNM1, PLA2G4C, PLA2G7, PLBD1, PLD1, PLD2, PLPP1, PLPP2, PLPPR2, PTDSS1, RAB14, SELENOI, SERINC1, SLC44A5, SNCA, SPHK2, VAC14

Column: hcg-13-e002806-s002.xlsx-6_Signif-altered_at_96_hr-lipid_biosynthetic_process_GO_0008610
Genes (102): ABCD3, ACLY, ACOT8, ACSS2, AGPAT5, ALDH1A2, ALDH1A3, ARV1, ATM, B4GALNT1, B4GALT3, CDIPT, CDS2, CNBP, CYP2E1, DGKA, DHCR7, DHRS7B, DOLPP1, ERG28, ETNK2, FADS1, FADS2, FADS3, FAXDC2, FDXR, FGF9, FGFR1, FGFR3, FIG4, GAB1, GAL3ST1, GPAA1, GPX4, HACD3, HACD4, HEXB, HMGCR, HMGCS1, HSD17B14, INPP4B, INSIG1, ISYNA1, LBR, LIPH, LPCAT3, LPL, MBOAT2, MCAT, MED1, MFSD2A, MTM1, MTMR2, MVK, NPC1L1, NSDHL, OSBPL1A, OSBPL6, PBX1, PCK1, PCTP, PCYT1A, PDSS1, PEMT, PGAP1, PGAP2, PI4K2A, PIGA, PIGF, PIGG, PIK3CG, PISD, PITPNM1, PLCE1, PLD1, PLD2, PLPP1, PLPP2, PPM1L, PRKAB1, PRKAG2, PRPF19, PTDSS1, PTGES3, RAB14, RDH10, SCCPDH, SELENOI, SERINC1, SGPL1, SLC44A5, SPHK2, SPTSSA, SQLE, ST6GALNAC3, ST6GALNAC5, ST8SIA2, ST8SIA4, TECR, TECRL, VAC14, XBP1

Column: hcg-13-e002806-s002.xlsx-6_Signif-altered_at_96_hr-cellular_lipid_metabolic_process_GO_0044255
Genes (163): ABCD2, ABCD3, ABHD12, ABHD4, ACADM, ACLY, ACOT8, ACSF2, ACSL6, ACSS2, ADIPOR1, AGPAT5, ALDH1A2, ALDH1A3, ALDH5A1, ALG3, ALG8, APOC1, ARV1, ATM, B4GALNT1, B4GALT3, BAX, BPNT1, CDIPT, CDS2, CLN6, CPS1, CPT1C, CRABP1, CRABP2, CRAT, CROT, CRYL1, CYP1B1, CYP2B6, CYP2C18, CYP2C19, CYP2E1, CYP2U1, CYP3A5, DGKA, DHRS7B, DOLPP1, EGF, ENPP2, ERBB2, ERG28, ETFB, ETNK2, FADS1, FADS2, FADS3, FGF9, FGFR1, FGFR3, FIG4, G6PC1, GAB1, GAL3ST1, GDPD1, GM2A, GPAA1, GPC3, GPX4, GSTP1, HACD3, HACD4, HEXB, HGF, HMGCR, HMGCS1, HSPG2, INPP1, INPP4B, INPP5A, INSIG1, IP6K1, ISYNA1, KIT, KITLG, LIPH, LPCAT3, LPL, LRP1, LRP2, MAPK3, MBOAT2, MCAT, MFSD2A, MGST2, MORC2, MPDU1, MTM1, MTMR2, MVK, NRG4, NUDT7, PCK1, PCTP, PCYT1A, PDSS1, PEMT, PER2, PGAP1, PGAP2, PHYH, PI4K2A, PIGA, PIGF, PIGG, PIK3AP1, PIK3CG, PIP4P2, PISD, PITPNM1, PLA2G4C, PLA2G7, PLBD1, PLCE1, PLD1, PLD2, PLPP1, PLPP2, PLPPR2, PNPLA2, PON2, POR, PPM1L, PRKAB1, PRKAG2, PSAP, PTDSS1, PTGES3, PTGR2, RAB14, RBP4, RDH10, SCARB2, SCCPDH, SCPEP1, SDC1, SDC3, SDC4, SELENOI, SERINC1, SGPL1, SLC44A5, SLC66A3, SNCA, SOAT1, SPHK2, SPTSSA, ST6GALNAC3, ST6GALNAC4, ST6GALNAC5, ST8SIA2, ST8SIA4, STS, TECR, TECRL, VAC14, XBP1

Column: hcg-13-e002806-s002.xlsx-6_Signif-altered_at_96_hr-lipid_metabolic_process_GO_0006629
Genes (202): ABCA2, ABCB4, ABCD2, ABCD3, ABHD12, ABHD4, ACADM, ACLY, ACOT8, ACSF2, ACSL6, ACSS2, ADIPOR1, AGPAT5, ALDH1A2, ALDH1A3, ALDH5A1, ALG3, ALG8, APOC1, APOD, ARV1, ATM, ATP8B1, B4GALNT1, B4GALT3, BAX, BPNT1, CDIPT, CDS2, CLN6, CLU, CNBP, COMT, CPS1, CPT1C, CRABP1, CRABP2, CRAT, CROT, CRYL1, CYP1B1, CYP24A1, CYP2B6, CYP2C18, CYP2C19, CYP2E1, CYP2U1, CYP3A5, DGKA, DHCR7, DHRS7B, DOLPP1, EGF, ENPP2, ERBB2, ERG28, ETFB, ETNK2, FADS1, FADS2, FADS3, FAXDC2, FDXR, FGF9, FGFR1, FGFR3, FIG4, G6PC1, GAB1, GAL3ST1, GDPD1, GM2A, GPAA1, GPC3, GPX4, GSTP1, HACD3, HACD4, HEXB, HGF, HMGCLL1, HMGCR, HMGCS1, HSD17B14, HSPG2, INPP1, INPP4B, INPP5A, INSIG1, IP6K1, ISYNA1, KIT, KITLG, LBR, LDAH, LDLRAP1, LIPH, LPCAT3, LPL, LRP1, LRP10, LRP2, MAPK3, MBOAT2, MCAT, MED1, MFSD2A, MGST2, MID1IP1, MORC2, MPDU1, MTM1, MTMR2, MVK, NAAA, NFE2L1, NPC1L1, NR5A2, NRG4, NSDHL, NUDT7, OSBPL1A, OSBPL6, PAFAH1B2, PAFAH1B3, PBX1, PCK1, PCTP, PCYT1A, PDSS1, PEMT, PER2, PGAP1, PGAP2, PHYH, PI4K2A, PIGA, PIGF, PIGG, PIK3AP1, PIK3CG, PIP4P2, PISD, PITPNM1, PLA2G4C, PLA2G7, PLAGL2, PLBD1, PLBD2, PLCE1, PLCL1, PLD1, PLD2, PLPP1, PLPP2, PLPPR2, PNPLA2, PON2, POR, PPM1L, PRKAB1, PRKAG2, PRPF19, PSAP, PTDSS1, PTGES3, PTGR2, RAB14, RBP4, RDH10, SCARB2, SCCPDH, SCPEP1, SDC1, SDC3, SDC4, SELENOI, SERINC1, SGPL1, SLC44A5, SLC66A3, SNCA, SOAT1, SPHK2, SPTSSA, SQLE, SREBF2, ST6GALNAC3, ST6GALNAC4, ST6GALNAC5, ST8SIA2, ST8SIA4, STS, SULT2A1, TECR, TECRL, TPP1, TPRA1, VAC14, VLDLR, XBP1

Column: hcg-13-e002806-s002.xlsx-7_ANRIL_knockdown_dataset-ANRIL_knockdown_dataset_analysis_lysoPL_relevant_genes_extracted_and_analysed_for_significant_differences
Genes (49): ACSL1, ACSL3, ACSL4, ACSL5, ACSL6, DGKA, ENPP2, LCAT, LIPC, LIPG, LPCAT1, LPCAT2, LPCAT3, LPL, LYPLA1, MBOAT1, MBOAT2, MBOAT4, MBOAT7, PAFAH2, PLA1A, PLA2G10, PLA2G12A, PLA2G12B, PLA2G1B, PLA2G2A, PLA2G2C, PLA2G2D, PLA2G2E, PLA2G2F, PLA2G3, PLA2G4A, PLA2G4C, PLA2G4D, PLA2G4E, PLA2G4F, PLA2G5, PLA2G6, PLA2G7, PLAA, PLAAT3, PLBD1, PLPP1, PLPP2, PLPP3, PLPPR2, PNPLA2, PNPLA3, PNPLA8

Column: hcg-13-e002806-s002.xlsx-7_ANRIL_knockdown_dataset-Unnamed_1
Genes (43): ACSL1, ACSL3, ACSL4, ACSL5, DGKA, ENPP2, LIPC, LIPG, LPCAT2, LPCAT3, LPL, LYPLA1, MBOAT1, MBOAT2, MBOAT4, PAFAH2, PLA1A, PLA2G12B, PLA2G1B, PLA2G2A, PLA2G2C, PLA2G2D, PLA2G2E, PLA2G2F, PLA2G3, PLA2G4A, PLA2G4C, PLA2G4D, PLA2G4E, PLA2G4F, PLA2G5, PLA2G6, PLA2G7, PLAA, PLAAT3, PLBD1, PLPP1, PLPP2, PLPP3, PLPPR2, PNPLA2, PNPLA3, PNPLA8

Column: hcg-13-e002806-s002.xlsx-8_VSMC_expression_dataset-Unnamed_0
Genes (45): ACSL1, ACSL3, ACSL4, ACSL5, ACSL6, DGKA, ENPP2, LCAT, LIPC, LIPG, LPCAT1, LPCAT2, LPCAT3, LPL, LYPLA1, MBOAT1, MBOAT2, MBOAT4, MBOAT7, PAFAH2, PLA1A, PLA2G10, PLA2G12A, PLA2G12B, PLA2G1B, PLA2G2A, PLA2G2C, PLA2G2D, PLA2G2E, PLA2G2F, PLA2G3, PLA2G4A, PLA2G4C, PLA2G4D, PLA2G4E, PLA2G4F, PLA2G5, PLA2G6, PLA2G7, PLAA, PLAAT3, PLBD1, PNPLA2, PNPLA3, PNPLA8
